Gene lists read by software from the paper's tables and supplementary files (Rummagene). Names were converted to human gene symbols, whatever the organism studied; row order is not kept.

Genes (14): RSPO2 CFDP1 TMEM170A MAN2A1 PJA2 NEDD4 SULF1 BCAR1 SDK1 EMC2 EIF3E EPDR1 ATXN10 MRPL52
Column: GEPI-43-629-s002.docx-1-Gene
Caption: Supporting information  Click here for additional data file

Paper: PMC6699495
